Paper: PMC6077247 (part 2 of 2)
Source: Rummagene, which extracts columns of genes from supplementary tables. Genes are given as human symbols even where the study used another organism, and not in the table's order.

Column: mmc5.xlsx-bioGFP-Liprina2-AP-MS_HEK293_cells
Caption: (1501-1900), which includes the PDZ binding domain, is responsible for the synaptic localization (Figure **S4**)  Table S4. bioGFP-Liprin-α2-Interacting Proteins, Related to Figure 6Contains data from affinity purification mass spectrometry analysis (AP-MS) of bioGFP-liprin-α2 in rat brain extracts. PROTID = Uniprot accession code; gene name = corresponding gene name; Description = Protein name/description derived from ∗.fasta database; bioGFP_#PSM = number of PSM from bioGFP-only control AP; bioGFP_#peptides = number of peptides from bioGFP-only control AP; bioGFP-liprin-α2_#PSM = number of PSM from bioGFP-liprin-α2; bioGFP-liprin-α2#peptides = number of peptides from bioGFP-liprin-α2; p value = probability score from SAINT (Significance Analysis of INTeractions, version 2.3.2) (Choi et al., 2011) analysis. 0 ≤ p ≤ 1, the higher the score the higher the probability for a given interaction; SAINT probability > 0.99 = proteins with a SAINT probability score > 0.99 are flagged as ‘TRUE’; AP-MS_HEK293_cells = value = #N/A, means that the homologous protein has not been identified in the CTR AP-MS of bioGFP-liprin-α2 in HEK293 cells / value = gene name, means that the homologous protein has been identified in the CTR AP-MS of bioGFP-liprin-α2 in HEK293cells
Genes (1361): FDPS, DDX19A, TPP1, PDCD6, DDX23, PATL1, RANBP1, AHSA1, DHRS7B, PAICS, MMS19, RANBP2, SCYL1, IDH3B, GRIP1, NAA40, NUP210, MRPS16, NAE1, IARS1, UQCRC2, CPSF6, SON, CCT2, GAR1, FAF2, DECR1, PGRMC2, AGO2, GOT2, PPP2R1A, AGAP1, RPS15A, ATP2B1, SFPQ, LMNB2, KRR1, PHKA1, TARDBP, BCKDK, HNRNPM, VPS26A, EIF3D, SLC25A5, YWHAQ, HNRNPH3, UFL1, ABCB10, MYH14, PIK3R4, PSMB3, USP24, YKT6, PPIL1, GPSM1, LRBA, VDAC1, YBX3, DKC1, INTS11, LIN7C, CCT8, HSP90B1, GSN, PELO, CAND1, UBTF, SPTAN1, DDX1, ACADSB, MYO6, CTSD, MRPL38, PNN, HSPA4L, DHCR7, RPS3A, MCM3, TNRC6A, TNPO1, PRAF2, BAG5, RPL26, AP3D1, AHCYL1, MIOS, DPYSL4, PEX3, DPYSL2, HSPA5, NOP2, GTF3C3, EEF1B2, SERPINA1, MACF1, IQGAP1, MCMBP, YWHAH, EIF5, ZFYVE27, PDHB, HAX1, HNRNPD, AP2A1, DDOST, AIFM1, DHFR, SRRM2, RNPS1, SNRPA, SACK1D, SNRPB, NCBP1, CCT4, GTF3C1, LDHB, UBE2I, TSLIG3A, MTA2, CHMP2B, CDK5, RPL30, PRKACB, TRIM27, ATP6V1H, PCCB, VCPIP1, KHSRP, TOX4, MCCC1, SAMHD1, MTREX, ESYT1, RPL24, ATP6V1A, STOML2, FGB, BLMH, THOC2, PSMA5, ACTN1, HSPB1, RANGAP1, SNRNP200, RPS7, DDX6, CAD, RPS5, HSDL2, ATP2A2, AAK1, PHKB, RPS29, CALM1, ANXA1, PSMB2, CDC123, LAMP1, XPO1, DNAJB11, CCT5, WDR1, CSTF1, PRDX5, MYL6B, POLR2K, COQ8A, SERPINH1, EIF3L, UFD1, PES1, YWHAZ, NDUFA6, RPL9, RPS8, PRPSAP2, DHX37, EXOSC10, IK, KPNA1, RBM15B, NOP58, CIT, ASS1, ARF4, HSPBP1, PAXBP1, PRPS2, TXN, CSE1L, RPL6, NDUFA9, NEK9, TAOK2, FASTKD4, ZFR, CTPS1, PRDX2, FARSA, GNB1, AP2S1, HNRNPA0, MYO1B, AFDN, SRSF1, IMPA1, ORC5, DDX3X, FBXW11, TPM3, GFPT1, TRMT1L, MARK2, HEATR1, MTDH, CBS, PI4KA, VAPA, EPRS1, ACSL3, DDB1, PDE12, ASCC2, KRT13, S100A6, ILF3, MAP2K2, SLC16A1, UBE2D3, USP9X, FABP5, AASDHPPT, SRPK2, ARPC5, CAPZA2, SNTA1, GDI2, DHX30, HLCS, GOPC, MOV10, PSPC1, NUP160, OSGEP, SSRP1, ATP5F1A, EPB41L3, PPP2R2A, GTF3C5, HNRNPAB, RAB5C, TRA2A, NOP56, PKP2, SRSF7, GSDMA, MRPL43, COIL, RUVBL1, PSMA7, PSMA1, PRRC2A, FGG, FUS, GEMIN5, PRKAR2A, PSMC5, PTBP1, HTT, FAM120A, MRPS34, UQCR10, TJP1, NUDT21, PSMA6, SAMM50, ARL3, DCUN1D5, MYH10, FEN1, ABCE1, DSTN, HNRNPH2, SART1, SF3B3, SAFB2, OGA, PRKRA, MCU, ERCC6L, RPL14, UCK2, PYCR1, SEC24C, PFN1, KRT71, ANXA11, PCID2, ATXN2, BUD31, NOP10, WWOX, KRT17, INA, ILF2, PSMC1, ARAF, SLC7A5, CDK9, CHD4, PDHA1, DNAJA2, GRSF1, CSTB, PRPF19, TUBB4A, PSMD4, CORO1B, RRM1, PDLIM7, CKAP5, SEC23A, CCT6A, TOMM70, RPL10A, PDXP, PITHD1, FERMT2, ACTR3, IARS2, IMMT, DROSHA, ATP5MG, CLUH, CACYBP, CAPZA1, THRAP3, TRIP13, LDHA, PURB, PDCD11, TMLHE, SUN1, ATP5F1C, PHB2, TBCE, PSMD8, NUCLEOLIN, PPFIA1, MAP4K3, PYCR3, NDUFS2, PHGDH, MATR3, TMPO, SMC1A, HNRNPUL1, CDC42BPA, MYO5A, CAND2, ELOC, SART3, RPS13, CHCHD3, H2AZ1, ATP1A1, SRP68, WDR3, TLN1, PRKDC, PYGL, CYRIB, FAR1, GTPBP4, SLC27A4, CTNNBL1, STMN1, CAPZB, PPP6C, TRAP1, PPIA, PGRMC1, MCM4, UBXN1, RPL34, ARPC4, CKB, RALY, ACOT7, NASP, NIPSNAP1, CANX, POLH, PDIA3, RPS6KA4, WDR75, CFL2, TUT7, SEPTIN11, BUB3, TUBB2A, CSRP1, RAB14, GSTP1, SEC61B, NCAPH, RPLP0, DYNC1LI1, SRSF3, RPN1, ABCB7, PCMT1, MED23, GLO1, EML4, POLR2A, LRPPRC, MDH2, EXOSC7, SUMO1, LENG8, SUGP2, EWSR1, ERLIN2, ADD3, PURA, ADRM1, CNDP2, MCM6, BRAF, CDK2, SAP18, NRBF2, DIS3, ARCN1, BCCIP, RACK1, PMPCB, PLRG1, HSPA9, NDUFS1, SEC11A, CASK, BCAS2, IRAK1, DNAJA1, RPL17, NXF1, EMD, CSNK1D, PRKAA1, PPME1, HBB, CAPRIN1, PPFIA3, RPS28, LSM12, MAGOH, ARHGDIA, PLEKHA1, ACTBL2, SMARCA4, ANXA7, TRMT10C, PRDX1, UBE3C, SYPL1, KDELR1, NME2, ALDH18A1, NEFM, SNX6, SRP14, DDX10, XPO5, ARL1, VIM, MOGS, PGM3, LRRC40, RPL35, SF3B2, KRT6A, UMPS, LMNA, PTK2, CLTA, COPB2, RPA1, EIF5A2, TM9SF3, DNAJC7, COPS5, RPS3, CLTC, DUT, ARL2, PRKAG1, DCAF7, TF, PARP1, RPS6, RRAGA, DDX21, USP36, PA2G4, UPF3B, PPM1G, GNAI2, AGAP3, CPSF1, MYL6, SHMT2, LRWD1, TFIP11, DDX50, PGK1, DNM2, PRPSAP1, PPP4R3A, DHX9, TMOD3, DARS1, INTS1, SYNJ2BP, YWHAB, PICALM, GTF2H2, WDR77, RPL4, SMARCA1, PLOD1, DNAJC16, COPB1, RBM28, SEC16A, RPL36A, PCCA, EIF4G2, PFN2, OTUB1, DDX47, PSMD3, TEKT1, UBE2D1, ACACA, VPS16, PSMD14, EIF3A, AP3S1, TUBB2B, FTSJ3, GNL2, AHCY, SAFB, CSNK2A1, ASCC3, IPO4, UQCRFS1, BCLAF1, FAU, FASN, ESYT2, TBL3, RPS21, DDX39A, NUMBL, FMR1, RCN2, AP2M1, PABPN1, GAK, SLC25A13, PPP1CB, MRPL12, SEC63, PCNA, DRG1, PRDX3, G3BP2, HNRNPK, AK4, ARF3, DLST, DPY30, ZBTB33, CTNND1, KRT5, STRBP, SF3A1, GFM1, HBS1L, CUL5, CPSF3, CNN3, TOP1, PSMA4, NONO, PRKACA, PSMC4, HSDL1, HNRNPR, HTRA2, SCRIB, DNAJB6, EIF2S1, EHD4, LBR, DHX34, TUBA1C, CLU, SRSF2, CCDC47, RPL11, SMC4, PRMT5, MPO, THNSL1, CTPS2, FKBP4, PPFIA4, MTPAP, TPI1, SAE1, RPL39, PPFIA2, LMNB1, WDR25, MYO18A, CFL1, RARS1, YTHDC2, KRT10, NEFL, ECHDC1, URB1, CYFIP1, CSNK1E, NOLC1, HNRNPA3, PDLIM5, ATP5PO, UBE2O, PPIB, ARPC3, PAPOLG, DDX17, KPNB1, DPM1, TTC4, SEPTIN9, ASNS, TIPRL, SMARCA5, UBE2N, NDUFS7, MTOR, MRPS2, TUBG1, UPF1, ANXA2, NIBAN2, VPS52, TUBGCP3, HM13, RRBP1, LRRFIP2, SFXN1, DICER1, MYBBP1A, IPO11, CNOT1, EIF4B, HNRNPUL2, MAP2K1, TFB1M, ARPC1A, IPO5, RBM17, PEPD, DRG2, DBT, STAU1, PC, CCT7, DDX39B, CRK, ARGLU1, PDLIM4, RAB7A, STK26, CDC5L, HNRNPH1, RAI14, TMOD2, LARS1, ERLIN1, ATXN2L, INTS7, COPG2, NPEPPS, SPTBN2, CLPB, URGCP, MAP4K4, PPA1, AP2A2, ACTC1, RHOT2, POLE, RPSA, UBAP2L, SMARCAL1, HSP90AB1, DYNLL1, RPL19, SNW1, EIF3G, DDX54, GAPDHS, DHX15, HNRNPDL, COPA, PFKL, CMAS, GMDS, RPS18, RIF1, AFG3L2, NDRG1, PPP1CA, NUP85, SEC61A1, TUFM, MRPS23, SMC3, IPO9, ABCF1, PRPF31, SMC6, HK1, ATL3, YWHAE, HYOU1, ACTR1B, RPS16, SH3GL1, PRDX6, ATP5F1B, RCC2, ABCF3, RHEB, AKAP17A, EIF3B, PRPS1, RAB2A, DDX20, AIMP2, HP, JUP, POLR1C, PSMA2, DDX27, VPS4A, USP10, CCT3, FARSB, PLK1, UBE2M, SMC2, ATP1B3, DNAJC13, RPL27, ALYREF, COPG1, BLVRA, NDUFV2, TMEM201, ALDH3A2, COPS4, PPM1F, SLC25A20, PTDSS1, CRNKL1, POLD1, RPS11, PAFAH1B2, CAT, FGA, SRSF6, SUCLA2, HK2, SRBD1, PFKM, CUL4B, TBR1, EIF4H, NGLY1, KPNA6, DLG1, RPS27, DTNB, MCCC2, PTGR3, PSMD13, CTTN, ELAVL1, TUBA4A, SMG7, KRT14, ALB, HSPA1A, FXR1, CHTOP, VPS45, HP1BP3, ETFB, TANC2, ZNRD2, AKAP8, UBL4A, POLR2B, NDUFA2, HDLBP, KPRP, DHX57, XPOT, CTBP2, ACTR2, GOT1, OCRL, CUL1, STIP1, COXFA4, TOP2B, HSPH1, PABPC1, BRIX1, PPHLN1, MRPL37, ACTN4, TGM3, HSD17B10, GORASP2, GLUD1, RPL10, YTHDF2, MAPK14, TWF1, ERCC2, ANKS1B, DDX18, SRSF11, ELP2, PSMD2, RPS25, GLA, HSPA4, SRSF9, HSP90AA1, RAB21, ECI2, LAS1L, CDC20, MTCH2, DIAPH1, POLA1, GPI, PEF1, TNPO3, VCP, ERP44, MRE11, NMD3, MSH2, LONP1, SENP3, BTAF1, CSNK1A1, MTHFD1, PHB1, GNL3L, PRPF6, HLTF, EEF2, XPO7, LUC7L3, LSM14B, NCOA5, DCTN2, SF3B1, NAP1L1, ACOT9, HSPD1, MPC2, LANCL1, CSK, SAP30BP, ABCF2, NDUFS3, ALDH1A2, YWHAG, IST1, EEF1E1, RBM15, TALDO1, CHEK1, TFAM, RPL13A, MRPS27, AGFG1, ACAT1, PRPF8, DDX42, NSUN2, HSPA8, U2SURP, DAP3, GNE, AVL9, ACBD3, SMC5, DHX40, SURF4, NARS1, STRAP, GTPBP1, ATG9A, C1QBP, EIF2S3, EXOC4, WIPI2, PWP2, HDAC1, GALK1, ILKAP, PDK1, YARS1, MAGED1, COPS8, NT5DC2, FLNA, SLC25A10, CAMK4, EIF4A1, RFC3, AP3M1, NNT, STUB1, KRT77, HPRT1, TUBGCP2, SEC22B, DBN1, GRB2, DOCK7, DIMT1, OBI1, HSPE1, SHPK, NAMPT, DYNC1H1, EFHD2, GRWD1, RPL3, FAM91A1, PDPR, RAB3GAP2, SNU13, KRT86, PSMA3, PUF60, TCAF1, DLD, INTS4, MRPS9, VDAC2, RPS14, MAP4, NUP214, GNG12, EIF3E, NUMA1, DNMT1, ABCD3, GNAS, USO1, SYNCRIP, PSMD6, MCM2, POMGNT2, RAD50, LYN, TMEM109, DHX33, TUBB6, ALDH7A1, CDC42BPB, XRCC5, IGF2BP2, GMPS, UBA3, NPM1, RBM26, SF3A3, PPP6R3, RPL18A, MAPK1, ARPC2, THOC3, MCM7, FBL, COMMD2, DNAJC11, AKAP8L, CS, XRCC6, PSMB6, MAD2L1, FUBP3, PIGK, CD2AP, EIF2B3, VPS35, MRPS22, TPM4, PTPN1, DCTN1, PPP1CC, SDAD1, DDX51, ACACB, HNRNPL, KIF11, HNRNPA1, WDR11, TRA2B, KARS1, PTPN11, EEFSEC, MYH7, ALDH1B1, MDH1, CRKL, BZW1, MAEA, RPL12, SLC25A4, NME1, IPO8, PRKCD, ACIN1, EFTUD2, PWP1, TNKS, C3, SNRPF, RPL18, WDR6, STRIP1, SNX2, DVL2, PSMD1, MTCL3, ARHGEF2, TXNDC5, NUP153, PDIA6, WARS1, EMC8, VRK3, PRKAA2, ARF6, DDX24, PGAM5, MTMR1, RPS9, RPS6KA3, ADSL, EXOC6, IMPDH2, PKN2, TRAPPC1, CPSF7, DNM1L, VAPB, CDIPT, RAN, YLPM1, WDR36, SNX27, VCL, NUP93, TOP3B, MEN1, CSDE1, SLC25A1, USP46, EIF3C, PRPF4, YTHDC1, CKAP2, IDI1, BZW2, ELP1, PAFAH1B3, SPTLC1, EIF3I, PKM, GCN1, TBK1, EEF1D, PGD, SDHA, P4HB, RTCB, OPA1, TMEM33, UQCRC1, DDX5, FLNB, RBBP4, GBF1, RAB13, ATP5MF, DYNLL2, PHKG2, PSMC3, MDN1, DSP, TUBB4B, NCCRP1, EIF4A3, PDK3, SPTBN1, PHF8, TRAPPC3, PRDX4, KRT16, NDUFS8, POF1B, DNAJC10, S100A11, FLII, SENP1, SNRNP70, CDK1, TOP2A, DDX49, GANAB, TMOD1, PSAT1, CNP, MYADM, KIF2A, NAP1L4, KIF2C, PPP2CB, H1-0, PCLO, DDX31, HNRNPF, GPX4, UBA2, PRMT3, VARS1, ARF5, VPS51, CYB5R3, PRKCB, RAB18, HADHB, MTHFD1L, DDX41, TARS1, ERMP1, SSB, ABHD16A, PSMD11, MYO1C, SNRPD3, XIAP, NDUFV1, CDC40, TIMM50, SDHB, DNAJA3, NUP155, EEF1G, ARPC5L, ADAR, USP7, GAPVD1, MCM5, RPS23, ALDOA, DHX29, SRPK1, SRSF10, HCFC1, TECR, SND1, HECTD1, CBLN4, IGF2BP3, RAD21, UTP18, SRCIN1, ATXN10, ARPC1B, KRT18, ANKFY1, GLYR1, PYGB, LUC7L, RIOK2, ERCC3, CORO1C, PSMC2, TRMU, PDCD6IP, KRT1, RPL23, LUC7L2, LIMA1, PAK4, CTBP1, MSTO1, RPLP1, TARS2, EIF4A2, STT3A, LPCAT1, TOMM40, HNRNPA2B1, SLC3A2, LAMTOR3, PIP4K2A, AARS1, GTF3C4, RPL38, NUP107, VDAC3, GTF2I, IGF2BP1, LIG3, USP14, SLC25A3, EDEM3, TPM1, SLC25A11, GSK3B, DBNL, KIF14, MAGED2, PLS3, KPNA3, SMPD4, SERBP1, RAB6A, APRT, NDUFA10, SLC2A1, ERH, PKP4, SNRPD2, RBM39, ELOB, FLNC, NCLN, API5, KRT8, TOMM22, AIMP1, KEAP1, RPS27A, SSBP1, NLN, EIF4G1, UBA1, PAPOLA, NUP205, PNP, TCP1, RDH10, OGT, MPRIP, ALDH9A1, RPL15, SUPT16H, RPL5, BAZ1B, RUVBL2, COX7A2, VWA8, DHX36, PCBP2, IPO7, ARG1, RPL7, MRI1, AP2B1, UGDH, SFN, FOXRED1, DERL1, AQR, TRMT5, ACLY, BAG4, SLC25A25, ATP6V0D1, BSG, RBMX, HBA1, TANC1, NOL6, GIGYF2, NSF, MLEC, AP3B1, TRIP12, PABPC4, MYO1D, U2AF1, DOCK11, FXR2, ATP1A3, RPTOR, LARP1, KHDRBS1, NDUFA5, SSR4, EXOC3, PSMC6, TAGLN2, HNRNPC, STAT1, CEPT1, MRPL39, ETF1, PKN1, SNRPD1, UGGT1, SLC25A15, FANCD2, PPT1, PRMT1, POLDIP3, SNTB2, KRT2, MLF2, TGM1, MACROH2A1, BAZ1A, BPNT1, HARS2, RBM22, DSG1, BOLA2, DNAJB1

Column: mmc3.xlsx-bio-GFPKIF1A_657-1698-AP-MS_HEK293_cells
Caption: (Significance Analysis of INTeractome) to score our AP-MS data (Figure S1A; Tables S1 and **S2**)  Table S2. bioGFP-KIF1A(657-1698)-Interacting Proteins, Related to Figure 1Contains data from affinity purification mass spectrometry analyses (AP-MS) (two biological replica) of bioGFP-KIF1A(657-1698) in rat brain extracts. PROTID = Uniprot accession code; gene name = corresponding gene name; Description = Protein name/description derived from ∗.fasta database; bioGFP_#PSM = number of PSM from bioGFP-only control AP; bioGFP_#peptides = number of peptides from bioGFP-only control AP; bioGFP(657-1698)_#PSM = number of PSM from bioGFP-KIF1A(657-1698); bioGFP(657-1698)_#peptides = number of peptides from bioGFP-KIF1A(657-1698); p value = probability score from SAINT (Significance Analysis of INTeractions, version 2.3.2) (Choi et al., 2011) analysis. 0 ≤ p ≤ 1, the higher the score the higher the probability for a given interaction; SAINT probability > 0.98 = proteins with a SAINT probability score > 0.98 are flagged as ‘TRUE’; AP-MS_HEK293_cells = value = #N/A, means that the homologous protein has not been identified in the CTR AP-MS of bioGFP-KIF1A(657-1698) in HEK293 cells / value = gene name, means that the homologous protein has been identified in the CTR AP-MS of bioGFP-KIF1A(657-1698) in HEK293cells
Genes (699): ARHGEF2, GEMIN4, UBXN1, PAICS, SLC25A4, RPN1, SERPINB7, GAPDH, PDK3, HNRNPC, EIF3D, UCK2, HACD3, MTHFD1, PC, PYGM, ABCF2, SF3B3, DDX5, ACOT9, CRK, CDC45, KRT23, DNAJC13, PSMB6, HLTF, NUP107, CCT3, STAT1, PLK1, ASCC3, KRT15, HSPB1, HSPH1, PPP1CC, MCM2, CAD, TUBB2A, ERC2, RPS5, EPRS1, ATG9A, SEC61B, EIF3B, KRT17, LACTB, GCAT, RPL12, DIMT1, HSPA8, KRT76, DARS1, XRCC6, TTC27, SEC61A1, SUCLA2, WDR6, SERPINH1, RAB15, KRT26, SKIC2, HSP90AB1, MAGED2, LSM12, ACTR1A, SAFB, GFAP, ALDOA, HSPD1, SRSF7, POLD1, MEN1, MCM4, ALDH9A1, ILK, GRWD1, CAPN1, USP9X, ZNRD2, RUVBL1, ITPA, EHD3, CPSF1, SEC13, IRAK1, RPS29, TMED10, GPI, RPS27, RPS11, KRT5, YTHDF2, PCMT1, KRT6A, CFL1, FAM120A, HNRNPA0, MYO1B, IPO7, PGAM1, STRIP1, NDUFS1, DPYSL4, DDX39B, ALG13, WAPL, DSP, DDX20, NXF1, CTPS1, TMEM201, RPL10A, HSD17B12, RPL15, GMPS, ALDH1A2, RO60, NAMPT, RBFOX2, NT5DC2, RPL10, EIF4A3, CAPZA2, NDUFA13, NDUFS8, RAF1, SLC25A18, PYGB, DIAPH1, AP2A2, ERLIN2, TOP2B, NCDN, TUBB2B, VAPB, PNP, NRM, HBB, PPIA, IARS1, MYO7A, ATP5F1C, ARL2, RPS8, PARK7, NKRF, RPL18, DHX9, PRMT5, CDK5, SLC27A4, TNPO1, ARCN1, SNRPE, TRAP1, ATP5F1A, KRT84, INA, RPL18A, PLBD1, NUP153, SSR3, TPI1, CPA4, RPS27A, PLEKHM3, UQCRC2, KRT28, PANK4, NDUFA10, LDHA, GAPVD1, HNRNPH1, STT3A, SURF4, SENP3, TMEM33, LARS1, TRMT5, PSMD1, SMC4, SLC25A13, SNRPD3, VIM, FGG, PDIA6, TUBA8, TUBB4A, NDUFS7, ATP1A1, KRT8, NSUN2, SERBP1, SNX2, HSP90B1, COIL, CHUK, DDX21, HERC2, FLNC, FLNA, UFL1, KIF22, PGK1, ESYT2, AGO3, CAMK2G, ADAR, BCCIP, VDAC2, PSMA6, FEN1, SPTLC1, GFPT2, GFPT1, PHB2, FLII, AP3B1, ACACA, DSG1, NSF, ANXA11, MYL6, TIPRL, KRT13, SLC25A12, SNRPF, CDK2, AMOT, PHB1, ABCD3, DDX39A, PKM, MCCC1, HSPA9, PRPH, CUL4A, PFKM, DDX19B, DNAJB12, RUVBL2, ANXA1, PSMC5, TNKS, DPM1, HSP90AA1, DEF8, ARF5, TUBB6, IGF2BP2, KRT79, ARL1, NUP205, MCM5, UNC45A, DNAJC10, APPBP2, PRDX2, IMPDH2, NUP93, POLA1, AFDN, ARAF, SMC3, NUCLEOLIN, CYFIP1, AIFM1, KPNB1, DDX6, ERLIN1, TUBGCP3, GCN1, DYNC1H1, MTHFD1L, EIF3A, SMC2, WDR11, FAR1, RCN2, ALB, DHX40, KRT77, CTNND1, PRDX1, HSPA1L, ATP2B3, CSE1L, COXFA4, ATP5PB, COPA, COQ8A, ACACB, SF3B1, DYNLL2, ILF2, HDAC1, RPS25, PPP1CA, CHEK1, PRPS1, SERPINA1, KRT2, IDH3B, NUMA1, C1QBP, NTPCR, ALDH7A1, GNE, BLMH, KPNA6, HSPA4, KRT75, SNRPB, RAB29, UBAP2L, DNAJB6, MSH6, KIF13B, SFPQ, TUBAL3, ILF3, VPS16, ERCC2, AP1B1, SRSF3, EEF2, RPL3, JUP, PRKDC, CAPZA1, PAPOLG, NEFH, KRT25, CTTN, SLC3A2, EIF4A2, GBF1, LRPPRC, LMNB2, KRT10, IARS2, TUBA1C, EIF4A1, RAE1, CYFIP2, KRT78, PDPR, RPS9, PABPC1, DHX15, TCP1, EFTUD2, NDUFV1, TUFM, RPL22, PLS3, AP3S1, XPO1, KRT1, NDUFV2, TNPO3, HAL, UBE2N, YWHAQ, KNTC1, HNRNPH2, MPO, ATP6V1H, PSMD2, CCT6A, PFN1, FAM91A1, CAMK2B, SLC25A22, RPLP0, GGCT, TMCO1, YKT6, DYNLRB1, ATP2A2, SLC25A5, TUBB1, NAA15, RPTOR, PCNA, NUP214, XRN2, CLTC, RPS6, PARP1, LENG8, RPS10, LINGO4, RPS16, FASN, SMPD4, SMAD3, COPG1, RPL7, ETF1, STRAP, SRP14, PHKB, TUBG1, NUP160, KIF14, PPP1CB, PKP4, HNRNPUL1, YWHAZ, PKP1, TUBG2, PRDX6, TLN1, CKB, PRDX4, RPS3, GTPBP4, SSR4, SEC16A, CUL4B, TTR, DHX30, KRT14, CETN2, SEC23A, FLNB, KRT33B, HNRNPM, ANXA3, H2AC20, KIF1B, CORO1B, VPS51, AHSA1, RPLP1, SEC24C, DPYSL5, SMARCA4, USP24, HAX1, PCNT, RPS4X, HNRNPK, NPEPPS, ARG1, RPL38, DNAJA1, POF1B, CTBP2, LCK, POLDIP3, HTRA2, ACTN1, SRM, PTPMT1, DLD, CAMK2D, SNRNP200, KRT73, NUBP2, KHSRP, RAN, CAND1, SLC25A11, PPP2CB, HK1, GSTP1, RBM39, FBXO45, PSMB3, ATP2B1, ATP6V1A, EMD, PHGDH, PRPF6, KRT36, RAB3GAP2, ATP5MG, RARS1, DDX47, PDHB, RPSA, RPL9, GSN, CTSD, RPS15A, NEK9, DDOST, MAD2L1, HLCS, PFAS, HNRNPH3, HTT, CTNNB1, HNRNPF, ELP1, MATR3, DHFR, TCAF1, DHX36, XPO7, RAB35, PGAM5, INTS7, PUM1, SLC25A3, PDCD6, TBK1, KRT80, DVL3, TUBA1A, LCP1, MCCC2, PIK3R4, ATP2A3, H1-4, SKP1, ATP2B4, RPS13, RBM15, PPM1F, AIMP1, SFXN1, HSD17B10, PGM3, PRPF8, GLYR1, TRIP13, SMARCA1, PRPS2, KRT35, DDX17, LRBA, RPL11, CASP14, EEF1G, RPL14, MED23, PFKP, PCID2, KRT12, PABPC4, ALDH18A1, VDAC3, TECR, DDX3Y, ACTC1, TPM3, PPP2R1A, MSH3, ACTB, TARDBP, EHD4, SSBP1, PRDX3, CDC27, PFKL, TGM1, LMNB1, ANXA2, PPP2R2A, ATP1A2, KIF11, CDK1, SUN1, XPOT, NME1, DYNLL1, ARF3, DDX1, LAS1L, ATIC, POLR1C, DBT, TAGLN2, WWOX, PLCG1, GTF2I, PPP2R2D, CNOT1, RPL24, DDX50, KDM1A, PDCD6IP, EWSR1, PSMA4, RPS23, CDIPT, EIF3C, SLC25A10, IGF2BP1, ATP5F1B, RANGAP1, PYCR3, MCM3, ASNS, MTREX, ACTBL2, RPS7, COPG2, PCCB, SRBD1, PKN2, ARF4, NCCRP1, PSMD3, MAP4K4, SMARCA5, PELO, XIAP, RANBP2, AP2B1, ABCB7, SCFD1, BAG2, PCBP2, AP3M1, NCLN, NOP2, MCM7, NEFM, SMC1A, FXR1, CDK4, CBS, CCT8, GTF2H2, TUBGCP2, MAPK1, UBA1, NUP155, CAT, MCM6, HIGD1A, TARS1, RPS14, DCTN1, KRT16, FABP5, ICMT, RDX, AKAP8L, KRT71, TUBA4A, CCT4, NONO, HADHA, ACLY, GSDMA, COPB1, NCAPH, ABCF3, HSPA5, ATP1A3, LDHB, KLHL26, CAMK2A, MSH2, MYH14, TGM3, AP2A1, PSMD14, PSMC6, DIS3, EXOC4, PCCA, TUBB4B, KRT19, RPL23, PSMA7, CCT5, ATP5MF, ELAVL1, ADD3, CCT2, POLR2B, KRT4, HSPE1, DDX3X, RPL26, GART, RPS3A, AIMP2, TOMM22, LRRC40, FXR2, VARS1, KPNA5, MAGED1, IPO5, IMMT, EEF1A2, TKT, KRT7, LMNA, RPL30, GPSM1, TF
